Paper: PMC8716627
Gene lists read by software from the paper's tables and supplementary files (Rummagene). Names were converted to human gene symbols, whatever the organism studied; row order is not kept.

Column: Table_2.xlsx-Sheet1-Unnamed_1
Caption: differentiation, self-renewal, and also of malignant transformation. All information about miR-targets is reported in **Supplementary Table 2**  Click here for additional data file
Genes (2415): A1CF AAK1 AASDHPPT ABCB1 ABCB7 ABCC4 ABCD3 ABCG8 ABHD15 ABHD16A ABHD18 ABHD2 ABI2 ABLIM1 ACAT1 ACBD5 ACKR5 ACOT7 ACOT9 ACOX1 ACSL1 ACSL4 ACSL6 ACSS1 ACTG1 ACTR2 ADAM10 ADAMTS4 ADARB1 ADD3 ADGRG2 ADGRG3 ADH5 ADIPOR2 ADNP ADO AFAP1L2 AFTPH AGA AGGF1 AGL AGMAT AGO1 AGO2 AGO3 AGO4 AGRN AGTPBP1 AGTR1 AGTRAP AHI1 AHNAK AIFM1 AIFM2 AIMP1 AIMP2 AIP AKAP10 AKAP9 AKIRIN1 AKR1A1 AKR1B1 AKR1C3 AKR7A2 AKR7L AKT1 AKT2 ALDH1A2 ALDH3A2 ALDH5A1 ALDH9A1 ALDOA ALMS1 ALS2 AMD1 AMIGO2 AMOTL2 ANAPC16 ANAPC5 ANK3 ANKFY1 ANKRD12 ANKRD28 ANKRD46 ANKRD65 ANKS1A ANKS4B ANO7 ANP32A ANPEP ANTXR1 ANXA2 ANXA4 AP1AR AP1G1 AP2A1 AP2A2 AP2B1 AP2M1 AP3M1 APAF1 APC APEH APEX2 APOH APOL2 APOLD1 APPL1 AR AREG ARF6 ARFIP1 ARFIP2 ARGLU1 ARHGAP1 ARHGAP21 ARHGAP29 ARHGDIB ARHGEF12 ARID2 ARID4A ARK2C ARL10 ARL15 ARL5A ARL5B ARL6IP5 ARL8B ARMC2 ARMCX3 ARPC3 ARRB2 ARSL AS3MT ASB16 ASB6 ASB8 ASNS ASPH ASRGL1 ATAD2B ATCAY ATF2 ATF7IP ATG3 ATG4A ATG4B ATG4C ATG4D ATG5 ATG7 ATL2 ATMIN ATP11B ATP13A1 ATP13A3 ATP1B3 ATP2B1 ATP2B4 ATP6V1C1 ATP6V1E1 ATP6V1H ATP9A ATPAF1 ATRX ATXN10 ATXN1L ATXN2L AURKA AURKB AUTS2 AXIN2 AXL B3GALNT1 B3GNT5 B4GALT1 B4GALT3 B4GALT5 BACH1 BAG1 BAG3 BAG5 BAG6 BAK1 BASP1 BAX BAZ1B BAZ2A BBS5 BCAS4 BCAT1 BCL10 BCL11B BCL2 BCL2A1 BCL2L1 BCL2L11 BCL2L13 BCL6 BCL7A BCL7C BCLAF1 BDH2 BDP1 BECN1 BET1 BFAR BHMT2 BIK BIRC2 BIRC3 BIRC5 BIRC6 BLTP3A BMI1 BMP3 BMP7 BMP8B BMPR2 BNIP2 BNIP3 BOC BPNT2 BRCA1 BRI3BP BRPF3 BTBD1 BTBD3 BTBD7 BTF3L4 BTG2 BTN3A2 BTN3A3 BUD31 C14orf119 C15orf40 C18orf32 C2CD4B C3orf18 CAB39 CAB39L CACNB3 CACYBP CAD CADM1 CALCOCO2 CALD1 CALU CAMK1D CAMK4 CAMTA1 CAPG CAPN1 CAPRIN1 CAPZA2 CAPZB CARD11 CARF CARHSP1 CARS1 CARS2 CASP1 CASP10 CASP14 CASP3 CASP6 CASP7 CASP8 CASP9 CAST CAT CAVIN1 CBFB CBL CBR4 CBX3 CBX4 CBX5 CCDC137 CCDC14 CCDC198 CCDC30 CCDC34 CCDC82 CCDC9B CCL1 CCL2 CCL20 CCL22 CCN1 CCND1 CCND2 CCNE2 CCNG1 CCNL1 CCNT2 CCR6 CCR7 CCR9 CCS CCT2 CCT3 CD109 CD24 CD27 CD36 CD40 CD40LG CD44 CD47 CD68 CD70 CD81 CD96 CDAN1 CDC14B CDC20 CDC23 CDC25A CDC25C CDC37 CDC42BPB CDC5L CDC73 CDH13 CDH2 CDH6 CDIPT CDK19 CDK2 CDK2AP1 CDK4 CDK5 CDK5RAP3 CDK6 CDKN1B CDKN2A CDKN2AIP CDKN2C CDON CDS2 CDV3 CEBPB CEMIP2 CENPM CENPQ CEP104 CEP135 CEP152 CEP170 CEP20 CEP41 CEP55 CEP72 CEP83 CEP97 CERS6 CFAP418 CFAP68 CFL1 CFL2 CFLAR CHAF1A CHAF1B CHD7 CHD8 CHD9 CHERP CHRAC1 CHRDL1 CHTOP CHURC1 CIAO1 CIAO2B CIAPIN1 CIDEA CIDEB CISD2 CISH CKAP5 CLCN5 CLDN1 CLIC4 CLIC5 CLINT1 CLIP4 CLOCK CLTA CLTB CLTC CLU CMAS CMPK1 CMSS1 CNDP2 CNKSR3 CNNM2 CNNM3 CNOT10 CNOT12 CNOT4 CNOT6 CNOT9 CNPPD1 CNST CNTRL COA8 COBLL1 COG2 COL4A1 COL4A2 COL4A4 COL5A2 COL9A2 COLGALT1 COPS3 COPZ1 CORO1B CORO2A COX19 COX20 CPD CPEB3 CPEB4 CPT1A CPT2 CRABP2 CRADD CRAT CRCP CREB1 CREB3L2 CREBRF CRISPLD2 CRYAA CRYBG1 CS CSE1L CSF1R CSNK1A1 CSNK1A1L CSNK1E CSNK1G2 CSRP2 CTIF CTLA4 CTNNA1 CTNNB1 CTNNBL1 CTNS CTSA CTTN CUL4B CUTA CUX1 CWC25 CXCL10 CXCL8 CXCL9 CXCR4 CXorf38 CYB5A CYB5B CYBB CYBRD1 CYCS CYFIP1 CYP1A1 CYP2U1 CYP4V2 CYP51A1 CYTH1 CYTH3 CYTIP D2HGDH DAAM1 DAG1 DAPK1 DAXX DBN1 DCAF10 DCAF11 DCAF7 DCAF8 DCP1A DCPH1 DCTN5 DCTPP1 DCUN1D2 DDA1 DDAH1 DDAH2 DDB2 DDHD2 DDI2 DDOST DDR2 DDRGK1 DDX10 DDX17 DDX19B DDX21 DDX24 DDX3X DDX3Y DDX46 DDX55 DDX56 DEGS1 DEK DENND1B DERL1 DET1 DFFA DGAT2L6 DGCR6L DGKZ DGUOK DHCR24 DHCR7 DHTKD1 DHX38 DHX40 DIABLO DIAPH3 DICER1 DIPK2A DIS3 DIS3L DLG1 DLL1 DMAC2L DMD DMTF1 DNAAF10 DNAAF3 DNAAF5 DNAAF9 DNAJB1 DNAJB13 DNAJB4 DNAJB6 DNAJC16 DNAJC19 DNAJC2 DNAJC5 DNAL1 DNASE2 DNM1L DNMT1 DOCK1 DOCK10 DOCK3 DOCK4 DOCK5 DOCK7 DOK2 DPP7 DPP9 DPY19L1 DPYSL5 DR1 DRAP1 DRAXIN DRG1 DSE DSG2 DSN1 DSP DSTYK DTX3L DTYMK DUSP10 DUSP8 DUT DYNC1LI2 DYNC2H1 DYRK3 E2F1 E2F2 E2F3 E2F5 ECD ECHDC3 ECI1 ECI2 ECPAS EDEM3 EDIL3 EDN1 EDRF1 EEF1A2 EEF1E1 EEF2 EFCAB11 EFHD2 EFNB1 EGFR EGLN1 EGR2 EHD1 EIF1AX EIF2B2 EIF2B5 EIF2S1 EIF3A EIF3C EIF3CL EIF3E EIF3F EIF3G EIF3J EIF4A1 EIF4A2 EIF4E2 EIF4EBP2 EIF4G1 EIF4G2 EIF5 ELAVL4 ELK1 ELK4 ELOB ELOVL4 ELOVL7 EMC3 EMC7 EMP1 EMP2 ENAH ENTPD1 ENTPD4 EOGT EP300 EPB41L2 EPHA2 EPHA4 EPHA5 EPHB2 EPM2A EPM2AIP1 EPRS1 EPS8L2 ERBB2 ERBIN ERCC6L EREG ERGIC1 ERI1 ERLIN1 ERLIN2 ERMP1 ERP44 ESR2 ESRRA ESYT2 ETNK1 ETNK2 ETS1 ETV3 EVI5L EXO5 EXOC2 EXOC3 EXOC5 EXOC7 EXOC8 EXOSC2 EXT2 EZH1 EZH2 F2R F2RL1 F5 FAAP24 FADD FADS1 FAH FAHD1 FAM120A FAM135A FAM13B FAM177A1 FAM185A FAM199X FAM20B FAM217B FAM241A FAM3C FAM76A FAM89A FAM91A1 FANCI FAR1 FAS FASLG FASTKD1 FAXC FAXDC2 FBXL13 FBXL17 FBXL2 FBXO11 FBXO3 FBXO47 FBXW7 FCAMR FDFT1 FDXACB1 FEN1 FERMT2 FEZ2 FFAR4 FGD6 FGF12 FGF2 FGF7 FGFRL1 FGL2 FH FHDC1 FICD FIGN FILIP1L FIP1L1 FITM2 FKBP1B FKBP3 FKBP5 FKBP8 FKBP9 FLI1 FLNA FLNB FLOT2 FLT1 FLT3 FMNL2 FMNL3 FMOD FMR1 FNBP1 FNDC3B FOS FOSL1 FOXE1 FOXK1 FOXN2 FOXN3 FOXO1 FOXO3 FOXP1 FOXP3 FOXRED2 FRAT2 FRMD4A FRS2 FSTL1 FUBP1 FUBP3 FUT8 FXR1 FXYD5 FYRD1 FZD6 FZR1 G3BP2 GADD45A GALC GALNT7 GAN GANAB GAPVD1 GAR1 GAS1 GATA4 GATAD2B GATD3 GATM GCLC GCSAM GDE1 GDF5 GDI1 GEMIN5 GEN1 GET1 GFPT1 GFRA3 GGA2 GHITM GID4 GIGYF1 GIGYF2 GJC1 GJD3 GK5 GLB1 GLCCI1 GLG1 GLIPR1 GLIPR2 GMEB1 GMFB GMPPA GMPS GNA13 GNAQ GNAS GNB4 GNB5 GNE GNL3L GNPDA1 GNPNAT1 GOLGA2 GOLGA4 GOLPH3 GOLT1B GORASP2 GOSR1 GP5 GPAM GPBP1 GPD1L GPD2 GPI GPM6B GPN2 GPR137B GPR156 GPRIN3 GPT2 GRB2 GRINA GRM6 GRM7 GRPEL1 GRPEL2 GSK3B GTF2A1 GTF2H2 GTF2H2C GTF2H3 GTF2I GTF3C1 GTF3C3 GXYLT2 GYG1 H1-1 H1-10 H1-2 H1-3 H1-4 H1-5 H2AC1 H2AC11 H2AC12 H2AC13 H2AC14 H2AC15 H2AC16 H2AC17 H2AC18 H2AC19 H2AC20 H2AC21 H2AC25 H2AC4 H2AC6 H2AC7 H2AC8 H2BC1 H2BC11 H2BC17 H2BC21 H2BC26 H2BC3 H3-3A H3-3B H3-4 H3C1 H3C10 H3C11 H3C12 H3C13 H3C14 H3C15 H3C2 H3C3 H3C4 H3C6 H3C7 H3C8 H4C1 H4C11 H4C12 H4C13 H4C14 H4C15 H4C16 H4C2 H4C3 H4C4 H4C5 H4C6 H4C8 H4C9 HAPLN1 HAS2 HAUS2 HAX1 HBP1 HDAC1 HDHD5 HDLBP HECTD1 HERPUD2 HHIP HIBADH HIC2 HIF1A HIF1AN HILPDA HIP1 HIPK3 HIRIP3 HIVEP2 HK2 HLA-DPA1 HMGA2 HMGB1 HMGB3 HMGCS1 HNF4A HNF4G HNRNPA3 HNRNPH1 HNRNPK HNRNPUL1 HOMEZ HOOK3 HOXA13 HOXA9 HOXB8 HPGD HPS5 HRK HS3ST1 HS3ST3B1 HSD17B10 HSD17B12 HSD17B7 HSDL1 HSPA13 HSPA1A HSPA1B HSPA4L HTRA1 HUWE1 HYCC2 HYPK ICA1L ICAM1 ICOSLG IER3IP1 IER5 IFIT5 IFNB1 IFNGR1 IFNLR1 IFT25 IFT38 IGF1R IGF2BP3 IGF2R IK IKBIP IKBKE IL10 IL12A IL13RA1 IL17RB IL1B IL2 IL6 IL6R IMMT IMP3 IMPA1 IMPDH1 IMPDH2 INA INHBB INPP5A INPP5D INPP5F INTS10 INTS4 INTS6 INTS7 INTS8 INTU IP6K2 IPO8 IRAK1 IRAK4 IREB2 IRF2BP2 IRGQ ISCA2 ISCU ISG20L2 ISY1 ITGA11 ITGA6 ITGB3 ITGB4 ITGB5 ITGB8 ITK ITPRID2 ITSN2 IVNS1ABP JADE1 JADE3 JAG1 JARID2 JCHAIN JDP2 JMY JPH1 JUN JUNB JUP KANK2 KANSL1 KANSL2 KANSL3 KAT6A KBTBD2 KBTBD6 KBTBD7 KCNH1 KCNH2 KCNK3 KCNK5 KCNN3 KCTD20 KCTD3 KCTD5 KDM1A KDM3A KDM4A KHDRBS1 KIAA0930 KIAA1549 KIF11 KIF14 KIF22 KIF2A KIF2C KIF3A KIF4A KIF5B KIFAP3 KIT KLB KLC1 KLF12 KLF4 KLF5 KLF9 KLHDC10 KLHL15 KLHL21 KLHL24 KLHL27 KLHL28 KLHL42 KLHL5 KLHL7 KLK2 KMT2D KMT5A KNL1 KPNA1 KPNA5 KPNA6 KRABD4 KRAS KRIT1 KRT6B KRT80 KTN1 L1CAM L2HGDH LAIR1 LAMP2 LARP1 LARS1 LAT2 LATS1 LCLAT1 LCORL LCTL LDAH LDHA LDHD LDOC1 LEAP2 LEF1 LEMD3 LGSN LIFR LIMCH1 LIN7C LIPG LLPH LMBR1 LMTK2 LNPK LNX2 LONP2 LONRF2 LPGAT1 LPL LRIF1 LRP6 LRRC15 LRRC27 LRRC28 LRRC40 LRRC57 LRRC58 LRRC59 LRRD1 LRRFIP1 LSM3 LTA LTBP2 LTBR LTN1 LUC7L2 LUC7L3 LUZP1 LY6G5B LY6K LYRM7 MACROH2A1 MAFB MAGEA12 MAGEA2 MAGEA3 MAGEA6 MAGI1 MALT1 MAN1A2 MAN2B2 MANEAL MAP1B MAP2K1 MAP2K3 MAP3K1 MAP3K10 MAP3K14 MAP3K2 MAP3K7 MAP4 MAPK13 MAPK14 MAPK3 MARCHF5 MARCKS MARF1 MARVELD1 MAST3 MASTL MAT2B MATR3 MAVS MAZ MBD1 MBD6 MBLAC2 MBNL1 MBNL3 MCAM MCFD2 MCL1 MCM10 MCM2 MCM3 MCM4 MCM5 MCM6 MCM7 MCM8 MCMBP MCTS1 MDM4 ME1 MEAK7 MECP2 MECR MED15 MED16 MED9 MEF2A MEF2C MEGF9 MEIS1 MEST MET METAP1 METAP2 METTL21A METTL8 MEX3C MFF MFN2 MFSD11 MFSD2A MFSD8 MGA MGAT4A MGST2 MIA2 MIB1 MICA MIDN MIGA1 MIPOL1 MIS18A MITF MIXL1 MKI67 MKLN1 MKNK2 MLH1 MLLT1 MLN MMAB MMP14 MMP16 MMP2 MMP7 MMP9 MMS19 MMS22L MMUT MOAP1 MON1B MON2 MORC3 MOSPD2 MOV10 MOXD1 MPP2 MPPE1 MPZL1 MRAP2 MRE11 MRNIP MRPL16 MRPL18 MRPL37 MRPS10 MRPS26 MRPS27 MRPS34 MRS2 MS4A3 MSANTD3 MSH2 MSH3 MSH6 MSI2 MSLN MSRB2 MST1 MT-CO2 MTA2 MTAP MTARC1 MTARC2 MTDH MTFMT MTHFD2 MTMR12 MTMR2 MTMR9 MTPN MTREX MTRFR MTSS2 MUC1 MUC4 MUS81 MXI1 MYB MYBL1 MYC MYCBP2 MYCN MYD88 MYEF2 MYG1 MYH9 MYLK MYLK3 MYO10 MYO1C MYO1E MYO1F MYO6 MYO9A MYOF N4BP1 N4BP2L2 NAA16 NAA25 NAA30 NAA50 NAIP NAMPT NANOG NARS1 NASP NAV3 NBEA NCAPD2 NCAPG NCBP2 NCKAP1 NCOA1 NCSTN NDRG1 NDUFV3 NEK1 NEK8 NELFCD NEMP1 NES NETO2 NEU1 NEUROD2 NEUROG1 NFAT5 NFATC2IP NFE2L1 NFIA NFIB NFKB1 NFYA NFYC NHERF2 NIN NIPAL1 NIPBL NKD1 NKTR NKX2-1 NKX3-1 NLRC5 NMD3 NME6 NMNAT1 NNT NOB1 NOD1 NOL3 NOL9 NOLC1 NOS3 NOTCH1 NOTCH2 NOTCH3 NPHP1 NPHS1 NR1H3 NR2C2 NR2F2 NR3C1 NR4A2 NSA2 NSD2 NSD3 NSUN2 NSUN4 NSUN5 NT5C2 NT5E NTF3 NUBPL NUCKS1 NUDT3 NUDT5 NUFIP2 NUGGC NUMB NUP155 NUP42 NUP62 NUP98 OBSCN OCIAD1 OGFOD1 OLAH OLR1 OPA1 ORAI2 ORC4 OSBPL10 OSBPL1A OSBPL3 OSBPL9 OSR1 OSTM1 OTUD1 OTULIN OVCA2 OXCT1 OXNAD1 OXTR P2RX7 P3H3 PACSIN2 PACSIN3 PAG1 PAIP2B PAK2 PAK3 PALD1 PALLD PALS1 PAM PAM16 PAN3 PAPLN PAPOLA PARD3 PARD6G PARP1 PARP9 PATE2 PATJ PAXBP1 PAXX PBRM1 PBX1 PCBP1 PCBP2 PCCA PCCB PCDH9 PCGF2 PCNT PCP4L1 PCYOX1 PCYT1A PDAP1 PDCD10 PDCD4 PDE12 PDE3A PDE6A PDGFD PDGFRA PDGFRB PDHA2 PDHB PDIA6 PDK1 PDLIM5 PDPR PDXK PDZD8 PEA15 PEBP1 PEG10 PELI1 PER1 PER2 PER3 PFDN4 PFKFB2 PGAP4 PGBD4 PGM2L1 PGRMC2 PHACTR2 PHC2 PHF12 PHF14 PHF19 PHF20 PHF20L1 PHF6 PHGDH PHIP PHLDA1 PHTF1 PIAS2 PIAS3 PICALM PIGM PIGN PIGR PIGT PIGX PIK3C2A PIK3CA PIK3CG PIK3R1 PITHD1 PKD2 PKIA PKN2 PKNOX1 PKP2 PLA2G2D PLAA PLAAT3 PLAT PLAUR PLCG1 PLD1 PLEKHA1 PLEKHA2 PLEKHA5 PLEKHA8 PLEKHM3 PLIN3 PLK1 PLOD3 PLPBP PLPP1 PLPP3 PLXDC1 PLXND1 PM20D2 PNPLA3 PNPLA4 PNPLA6 PNPLA8 PNPT1 PNRC1 PODXL POFUT1 POFUT3 POGLUT2 POGLUT3 POGZ POLD1 POLD3 POLE3 POLE4 POLL POLQ POLR1B POLR1G POLR2A POLR2C POLR3A POLR3B POLR3E POP1 POTED POU2F1 POU5F1 PPARA PPFIA4 PPFIBP1 PPIE PPIF PPL PPM1A PPM1G PPM1L PPP1CC PPP1R10 PPP1R11 PPP2CB PPP2R2A PPP2R3A PPP3R1 PPP5C PPP6R3 PRAF2 PREPL PRICKLE2 PRIM1 PRKAB1 PRKAB2 PRKAR1A PRKAR2A PRKCA PRKCE PRKCI PRKD1 PROSER1 PROSER2 PRPF38A PRPF39 PRPF40A PRR12 PRR14L PRR3 PRRC1 PRRC2B PRSS21 PRXL2A PSAT1 PSEN1 PSIP1 PSMC1 PSMD9 PSME3 PSME4 PSMG1 PTAR1 PTBP3 PTCD3 PTCHD1 PTCHD3 PTEN PTGFR PTGIS PTGR3 PTK2 PTMS PTN PTPDC1 PTPN14 PTPN3 PTPN4 PTPRJ PTPRR PUM2 PURA PURB PURG PUS7 PWP2 PWWP2A PXMP4 PYCR1 PYGB PYGL PYM1 QDPR QPCTL QRFPR QRICH1 QSOX1 RAB11FIP2 RAB11FIP4 RAB13 RAB14 RAB21 RAB22A RAB23 RAB27B RAB2A RAB30 RAB34 RAB3B RAB3GAP2 RAB3IP RAB5C RAB6A RAB6C RAB6D RABAC1 RABGAP1 RABGAP1L RABIF RABL3 RAC1 RAD1 RAD23B RAD51 RAE1 RAI1 RAI14 RALB RALGPS2 RALY RANGAP1 RAP1B RAP2A RAPGEF2 RAPGEF6 RAPH1 RARS1 RASA1 RASEF RASGRP1 RASGRP3 RB1 RBAK RBCK1 RBL1 RBM12 RBM15B RBM22 RBM26 RBM3 RBM33 RBM41 RBM42 RBP2 RBPJ RCAN1 RCN1 RCN2 RCOR1 RDH11 RDH13 RECK REEP3 REL RESF1 REST RETSAT REV1 REV3L RFFL RFK RGL1 RGP1 RHEB RHO RHOA RHOB RHOH RHOQ RICTOR RIF1 RING1 RIOK2 RIPK2 RMND5A RNF103 RNF11 RNF111 RNF115 RNF123 RNF157 RNF167 RNF169 RNF185 RNF19B RNF2 RNF34 RNF40 RNF6 RO60 RORA RP2 RPAP1 RPIA RPL14 RPL24 RPL37 RPL39 RPRD1A RPRD2 RPS2 RPS20 RPS6KA3 RPS7 RPTOR RRAGA RRAGC RRAGD RRAS RRBP1 RREB1 RRM2 RRP1B RRP36 RSF1 RSPRY1 RSU1 RTF2 RTL8A RTN2 RTN3 RTN4 RUFY3 RUNDC1 RUNDC3B RUNX2 RUSF1 RWDD2A S100A11 S100A2 S100P S1PR1 S1PR3 SAA1 SACM1L SAMD5 SAMHD1 SANBR SAP30L SAR1A SARAF SASH1 SATB1 SATB2 SCAF11 SCAMP1 SCD SCN2B SCO1 SCRN1 SDCBP SEC14L4 SEC24B SEC61A1 SEC63 SECISBP2 SECISBP2L SEL1L SELENOT SEMA5A SENP1 SENP8 SEPTIN1 SEPTIN11 SEPTIN14 SEPTIN7 SERAC1 SERF2 SERGEF SERINC1 SERINC3 SERPINB1 SERPINB5 SERPINI1 SERTAD2 SESN1 SESN2 SESTD1 SET SETD1B SETD2 SETD3 SF3B3 SFN SFXN1 SGCB SGK3 SGO1 SGPL1 SGPP1 SGTB SH3BGRL3 SH3BP4 SH3BP5 SH3PXD2A SHANK2 SHANK3 SHE SHMT1 SHOC2 SIGLEC11 SIGLEC9 SIN3A SIRT1 SIRT2 SIRT6 SIRT7 SKI SKIC3 SKIDA1 SKP2 SLAIN2 SLC11A2 SLC12A4 SLC16A10 SLC17A5 SLC1A5 SLC25A19 SLC25A37 SLC25A40 SLC25A44 SLC26A2 SLC27A2 SLC2A1 SLC2A14 SLC2A3 SLC30A1 SLC30A7 SLC31A1 SLC33A1 SLC35A1 SLC35F2 SLC35F5 SLC35F6 SLC35G1 SLC35G2 SLC38A5 SLC39A10 SLC39A14 SLC43A2 SLC4A2 SLC4A7 SLC5A3 SLC6A16 SLC6A4 SLC7A1 SLC7A11 SLC9A6 SLFN13 SLK SLMAP SMAD1 SMAD2 SMAD4 SMAD5 SMAD7 SMARCA4 SMARCC1 SMARCC2 SMARCD2 SMARCE1 SMC1A SMIM7 SMN1 SMNDC1 SMUG1 SNAI1 SNAP23 SNAP29 SNRK SNRNP48 SNRPA1 SNTB2 SNX12 SNX2 SNX3 SNX30 SNX6 SOCS1 SOCS3 SOCS4 SOCS5 SOCS6 SOD3 SON SORT1 SOWAHC SOX2 SOX5 SOX6 SP1 SP2 SPAG16 SPAM1 SPATS2L SPCS1 SPECC1 SPEM1 SPG11 SPI1 SPIB SPIC SPIN1 SPPL3 SPRED1 SPRING1 SPRY2 SPRY4 SPTAN1 SPTBN1 SPTLC3 SRC SRCAP SRCIN1 SREK1 SRPK2 SRRM2 SRSF1 SRSF11 SRSF2 SSBP2 SSH2 SSU72 SSX5 ST6GAL1 STAC2 STAG2 STAM2 STAT1 STAT3 STAT5B STIM1 STK11 STK24 STMN1 STRAP STRBP STRN STRN3 STUB1 STX1A STX4 STX5 STXBP2 STXBP5 SUGT1 SUPT5H SURF4 SUZ12 SWSAP1 SYAP1 SYNE2 SYNGR2 SYNJ2BP SYNPO2 SYNPO2L SYPL1 SYT1 TAB2 TACSTD2 TADA2B TAF1 TAF5 TAF5L TAP1 TAPT1 TASL TASOR TATDN2 TBC1D14 TBC1D16 TBCA TBL1XR1 TBL3 TCEA1 TCEANC2 TCF21 TCF4 TCF7 TCN2 TCOF1 TDRD6 TEAD1 TENT5A TEP1 TERF1 TES TESK2 TET1 TFAM TFCP2 TFPI TFRC TGFB1 TGFB2 TGFBI TGFBR2 TGFBR3 TGIF1 TGIF2 TGM2 THAP1 THAP12 THAP6 THBS1 THOC2 THOC7 THRB TIAL1 TIAM1 TICAM2 TIGAR TIMCC TIMM10 TIMM13 TIMM50 TIMM8A TIMP3 TIPE1 TJP1 TJP2 TLCD4 TLCD5 TLE3 TLE4 TLR10 TLR3 TLR4 TLR7 TM4SF5 TM6SF1 TM9SF3 TMBIM6 TMEM109 TMEM123 TMEM127 TMEM134 TMEM147 TMEM167A TMEM170A TMEM174 TMEM245 TMEM33 TMEM50A TMEM92 TMOD2 TMOD3 TMT1A TMTC3 TMX3 TMX4 TNF TNFAIP2 TNFRSF10A TNFRSF10B TNFRSF11B TNFRSF1A TNFRSF21 TNFRSF6B TNFSF15 TNIP3 TNPO1 TNPO3 TNRC18 TNRC6B TNS3 TNS4 TOM1 TOMM34 TOMM40 TOP2A TOPORS TOR1AIP1 TOR1AIP2 TP53 TP53BP2 TP53INP1 TP63 TP73 TPBG TPCN2 TPD52 TPM1 TPMT TPP2 TPPP TPRG1L TPRKB TRAF2 TRAF3 TRAF3IP2 TRAF7 TRAIP TRAK1 TRAM1 TRAPPC10 TRAPPC2 TREM2 TRIM2 TRIM24 TRIM32 TRIM33 TRIM35 TRIM38 TRIM59 TRIM65 TRIM72 TRIO TRIOBP TRIP11 TRIP13 TRMT1 TRPM7 TRPS1 TRPV2 TRUB2 TSHZ3 TSLIG3B TSN TSNAX TSPAN11 TSPAN14 TSPAN3 TTC31 TTC33 TTC4 TTC8 TTLL12 TTPAL TTYH3 TUBB4A TUBGCP5 TWF1 TWSG1 TXK TXNDC12 TXNIP TXNRD1 TYMS TYRP1 TYSND1 U2SURP UAP1 UBA2 UBA3 UBAP2 UBE2D2 UBE2D3 UBE2G1 UBE2H UBE2J1 UBE2J2 UBE2N UBE2S UBE2V2 UBE3C UBL3 UBL4A UBOX5 UBP1 UBQLN1 UBQLN2 UBR3 UBR4 UBR5 UBXN1 UBXN2B UCK2 UFL1 UGDH UGGT1 UGT8 UHRF1 ULBP2 ULK2 UPF2 UQCRB UQCRFS1 USP15 USP34 USP47 USP7 USP8 UST UTP14A UTRN VAMP2 VAMP3 VANGL1 VASH2 VASN VAV2 VAV3 VBP1 VCAM1 VCF1 VCL VCPIP1 VEGFA VEZF1 VHL VPS13A VPS18 VPS26A VPS35L VPS36 VPS37B VPS37D VPS45 VPS4B VPS53 VPS54 VXN WASF2 WASHC5 WBP11 WBP1L WDFY1 WDFY2 WDR11 WDR12 WDR53 WDR7 WDR77 WDR82 WDR97 WEE1 WFDC6 WFS1 WNK1 WNK3 WNT1 WNT5A WNT7B WSB1 WWC1 WWC2 WWP1 XIAP XKR4 XPC XPNPEP1 XPNPEP3 XPO1 XPOT XPR1 XRCC1 XRN1 XTBD1 YARS1 YBX1 YBX3 YEATS2 YIPF2 YME1L1 YOD1 YPEL1 YWHAZ YY1 ZAP70 ZBED1 ZBTB18 ZBTB20 ZBTB25 ZBTB38 ZBTB47 ZBTB7A ZBTB8A ZC3H4 ZCCHC24 ZCCHC3 ZDHHC16 ZEB1 ZEB2 ZFP14 ZFP36 ZFR ZFYVE16 ZHX3 ZIC3 ZKSCAN1 ZKSCAN5 ZMAT3 ZMYM2 ZMYM4 ZNF148 ZNF160 ZNF207 ZNF217 ZNF236 ZNF248 ZNF254 ZNF257 ZNF260 ZNF273 ZNF28 ZNF292 ZNF300 ZNF326 ZNF347 ZNF35 ZNF350 ZNF367 ZNF384 ZNF426 ZNF431 ZNF454 ZNF460 ZNF468 ZNF492 ZNF500 ZNF514 ZNF532 ZNF551 ZNF573 ZNF578 ZNF582 ZNF587 ZNF598 ZNF611 ZNF614 ZNF623 ZNF626 ZNF644 ZNF652 ZNF665 ZNF667 ZNF678 ZNF682 ZNF699 ZNF7 ZNF70 ZNF703 ZNF708 ZNF714 ZNF786 ZNF844 ZNF878 ZNF98 ZNRD2 ZRANB1 ZSCAN2 ZSWIM6 ZSWIM7 ZYG11A ZYG11B
